Gene lists read by software from the paper's tables and supplementary files (Rummagene). Names were converted to human gene symbols, whatever the organism studied; row order is not kept.

Genes (1814): HNRNPM, IMMT, PRKRA, KRT19, LMCD1, ACADVL, LGALS3, RAC1, TSNAX, COPE, SLC25A12, ADD3, NIBAN1, CIRBP, LTF, BASP1, PPA2, TXNDC17, VPS45, CA2, MYO1D, SMC3, RPL26, SRP68, FKBP3, EIF2A, PCYOX1, PSMA7, HSPG2, NUCB1, SERPINB9, PFDN2, GPI, MCAM, TRAP1, HCFC1, PYCR1, FKBP11, DPYSL2, RCN1, MYOF, GBE1, SUCLG2, MECP2, NCEH1, RAB11B, FUCA1, PURA, APOE, IDE, CCT5, PSMA5, CYB5A, RPS19, NDUFA10, PPP2R1A, SNU13, THRAP3, HBB, COL14A1, RPL24, UQCRFS1, TMED9, RPS6KA3, MYL12A, ATP6V1H, ACTG1, PSMA3, ANXA2, LDHB, GALNT2, RIC8A, EHD1, SNRPA, AZGP1, PRKCSH, ARPC5, ESD, CHCHD3, IMPA1, TES, MACF1, PDLIM7, G6PD, DPP7, RPL34, RRAS, DNPH1, LAMTOR1, CISD1, HLA-B, FAF2, ESYT2, CLTC, YKT6, CSTB, TFG, PAFAH1B1, EPB41L3, EIF4A2, RPL19, FLOT2, FUBP3, CMBL, CRIP2, CYB5R1, MPO, VIM, PPIA, HNRNPH2, HDLBP, CZIB, CPSF6, ASAH1, SERPING1, ANXA1, DNM1L, ATP5PD, VDAC2, ERGIC1, MTDH, RBM25, EIF5A, COL3A1, KRT17, MVP, NFKB1, S100A10, AP2A2, HDAC2, DLAT, DPM1, CLINT1, RPL38, DDX5, ARF1, SCARB2, ACSF2, SLC25A24, KCTD12, PGLYRP2, HSPA8, TMED7-TICAM2, TPI1, PGK1, OSTF1, UBE2V2, CSK, CA1, TSFM, OTUB1, RPS23, GPD1L, ADAR, HYOU1, C1S, HLA-DRA, GMFG, MRE11, PREP, ACTL6A, C4BPA, PRKACA, SFXN3, AP3D1, CTSA, SF3A1, LMO7, VCL, PSPC1, UBA3, LAMA5, ATP5F1C, AARS1, P4HB, HRG, GAPDH, PARP1, COPZ1, SNTB1, PALLD, RARS1, SERPINB1, CAV1, FTL, RPS20, JCHAIN, SMARCA5, NOLC1, NID2, UBE2I, GSS, CASP1, CRIP1, TPM4, SUMF2, SFPQ, HEXA, COPG1, ANXA4, SERBP1, HSD17B10, IPO7, NME1-NME2, EPX, HSD17B4, RPL31, LYZ, IFI30, RPL12, HLA-A, VCAN, TMED2, VBP1, RACK1, RBM3, LYN, LUC7L2, TARDBP, CACYBP, YARS1, TKFC, NUP205, MBOAT7, AHCY, GSTM3, NT5C2, NDRG1, FABP3, FBL, CAPNS1, ITIH2, PRKCD, PSMA4, PSME1, FDXR, LAMB2, VAMP8, VPS29, MAP4, PSMA6, UTRN, RPRD1B, PAPSS2, PLEKHO2, NCF1, LANCL1, XPNPEP1, SPTBN1, SH3KBP1, EMC1, RPL7A, PRTN3, STIM1, CAPZA2, PFDN5, H6PD, SET, RPS27, MAT2B, SNAP23, WAS, NAP1L4, FTH1, NMT1, LPP, SARNP, CAD, INF2, PSMC1, PYM1, CDH1, ALAD, TPT1, PPM1A, NIT1, ARPC5L, U2AF2, DDAH1, CTSG, GCA, PALM2AKAP2, RPL9, CBX3, GALK1, PSMD7, SUCLA2, HSPH1, CEACAM6, RPN2, PRPF4, RPS28, FERMT3, MCU, LZIC, FLOT1, RCN3, TPD52, FAM3C, VTA1, ATP6V1E1, ST13, CPPED1, PSMD10, KRT15, SNRPG, EPRS1, SUB1, PIP4K2C, COL4A1, ENO2, TSN, GMPS, SND1, GIMAP4, PGRMC1, CCT3, HSPA9, BGN, VPS26A, PYCARD, PLG, ADD1, PITPNA, HINT1, TXNRD1, WARS1, SRSF7, ORM1, MESD, TUFM, ERP29, LOC102724023, ETHE1, HBA1, PSME3, RPL17, IL16, HSDL2, ATP2A3, COL6A3, DHRS7, ITGB5, GSR, CPVL, RAB6A, ATP6V1B2, UBE2L3, SLC25A13, SPCS2, XRN2, PITPNB, LUC7L3, NONO, ASS1, NPEPPS, LACTB, ARPC4-TTLL3, ABCE1, FARSA, ATP5PF, NDUFA5, RHOG, HM13, SSB, TJP2, ZC3HAV1, PAFAH1B2, PSMD2, RAB10, CTTN, PLEK, CYB5B, PDCD10, EIF1, PRMT1, STAT6, SART3, THBS1, AIMP2, LPCAT1, RO60, RPLP1, TPM1, HP, DECR1, SFTPA2, LAMB3, RAC2, CPT1A, TWF2, RPL7, VWF, TBXAS1, DES, ACAA1, NIT2, SLC25A1, DCN, PSMD11, SRSF1, STAT2, AHSG, PDCD5, CAPZB, CYB5R3, PEDS1-UBE2V1, TMX1, HAGH, EML2, ACSL3, DDX19B, ITGA1, DDX6, CTSS, PA2G4, IFI16, ADH1B, PGRMC2, AGRN, TAPBP, A2M, OSBP, TFRC, SH3BGRL, ABCF1, MUC5B, TPD52L2, FGG, SF3B3, NUP155, DBNL, COX5A, POTEE, RNF213, SNRPD2, SGTA, UBQLN1, FN1, DDX23, EPS15, MATR3, CNP, HSPE1, FUBP1, COL12A1, CALR, COPB1, GRB2, ACTC1, RPL21, UGDH, SPR, SSRP1, GYG1, GDI2, LRRC47, SUCLG1, LETM1, PHGDH, EXOC4, KRT10, SFN, STOML2, ARAP1, NDUFS3, APOH, GPD2, RAB3GAP2, ABI1, PRKDC, PCBP2, ALDH3A2, FAM120A, HIBADH, OXCT1, LRPPRC, APOA1, CTSB, MOGS, RCC2, NOP58, RPS13, EIF4B, SF3B2, SEC23IP, GLOD4, TECR, TMOD3, CTSH, ERAP1, PEPD, GUSB, MAP2K1, BLMH, KIF5B, ABCD3, RAD23B, DNAJA2, PDXDC1, F11R, PHPT1, TYMP, PSMA1, ADPRS, SERPINC1, SRP9, PSAP, H1-10, DDX42, PKM, KRT7, CCT4, SERPINB3, ISG15, BAG6, ALCAM, KPNA4, REEP5, ATP5PB, COX4I1, OAS3, CALU, NUP93, ACO1, ABHD14B, RAP2B, TAGLN2, NDUFS2, ARL8B, RPS10-NUDT3, RPL30, DNAJB11, USO1, ARPC1B, G3BP2, EPB41L2, SCPEP1, SCP2, LGALS3BP, FAH, AHSA1, HEBP1, HNRNPR, PDIA4, PECAM1, EPS8L2, ATP5F1A, CALD1, SEC23B, FSCN1, PRPF19, HNRNPUL2, BOLA2, ARFIP1, GNAS, PTGIS, COPS6, SDHA, ALDH6A1, LSS, S100A13, CNOT1, DDX46, RPL11, BPI, RTCA, EZR, PGM5, ALB, ACBD3, AP2S1, SF3A3, PDXK, BLVRA, CCT7, XRCC6, HMGB1, RBM4, PRMT5, EEF1B2, VTN, S100A9, TPP1, LAMA3, IPO9, TST, ACADS, PPP1R12A, TPM2, CAPN1, ATAD3A, PLS1, RPL4, DDX18, TAP2, ENSA, BPNT1, COL4A2, PPM1G, PSMD4, SNRPD3, CCT8, EIF3A, CLEC3B, RRBP1, GALM, GFUS, NAPA, GLRX3, ADA, CD2AP, AGR2, PEA15, PPP2CB, ILF2, PACSIN2, RPN1, ACADM, ACTR2, CHID1, PSMD8, EVPL, ATP1B3, TOM1, NUCKS1, RPS9, CNN3, TSG101, CLTA, LGALS9, PXN, GMPPB, PSMB10, CASK, KLC1, CSNK1A1, PSMC6, IDH1, S100A8, TCIRG1, CSRP1, LUM, C9, TUBA1B, ITPR3, PIP4K2A, FBLN5, ETF1, AGL, MAPK3, CARS1, RPL3, ALDH9A1, DYNC1H1, DSP, C8G, ANXA5, SRSF9, ITGA3, STAT3, EEF1A1, RPL6, SH3BP1, AP2M1, STX7, CFH, RPS24, DLD, TUBB2B, TMSB4X, SAMM50, ISOC1, MAT2A, IDH2, STT3B, YWHAQ, SMC1A, SEC24D, RPL13, MYO6, RPL27, AK1, RAB1B, GNA11, SRSF3, MAP1S, MYO1C, EIF3L, GNB1, SRPRA, NAMPT, AP1G1, AHCYL1, PDHB, UBA6, DBI, PSMC5, NCKAP1, PML, UBE2N, RBM39, RANGAP1, TGFBI, PSMC2, HNRNPA2B1, SOD1, GSN, CTNNA1, CAP1, TTLL12, CAPN2, MYH11, RPLP2, CORO7-PAM16, CORO1C, PFKM, HNRNPH3, MYDGF, MAPRE1, SUN2, PRCP, SULT1A4, ATP1A1, TF, DYNLL2, PARP4, HSP90B1, ADPGK, SRP54, CSDE1, RPL32, RPL22, VAC14, CKAP5, CNPY2, HSD17B12, COPS2, AKR1B1, RBMX, HLA-DRB1, MYBBP1A, TBL2, LAMC1, S100A16, FKBP4, ACAT2, DDI2, MCCC2, RSU1, PLOD3, KANK2, NNT, KCNAB2, ALDH18A1, KHSRP, FLNC, PRPF6, PNN, C4B, ANPEP, TOP2B, SFXN1, VPS4B, TXNDC5, SPTA1, BZW1, STK24, AGO2, ATP6V1D, NUTF2, CTSC, XPO7, ILF3, AK3, AIMP1, MMUT, BCAT2, HSD17B11, CORO1B, VASP, COASY, PSMC3, COL15A1, COL1A1, USP9X, STXBP2, EIF2S1, RPL5, PMVK, PSMB5, ADSS2, SEC13, SNX6, PICALM, PGM1, TXNL1, DPP3, ARHGAP1, EIF2S2, ELAVL1, RPS15A, MDH1, IDH3B, SMARCC2, COL6A1, CCT2, ATP5MG, UBA1, H2AZ2, LAMP1, ERP44, FBN1, AFDN, EFEMP1, MPRIP, NAE1, ATP2B4, MANF, RPL14, SEPTIN11, SERPINF2, G3BP1, EIF3G, NAXE, C1QB, SERPIND1, AP2A1, CCDC6, SRPRB, MPP1, AP3S1, BID, GALE, VCP, H2BC11, KRT8, CLIC1, MTCH2, ITGAM, MAOA, UMPS, LYPLA1, PYGB, RAB7A, DDX21, PSMD12, DDX39A, EIF2AK2, C1QBP, HCLS1, PPP3CA, HNRNPD, BIN2, CD14, CES1, JUP, OGDH, PPIB, ITGAV, STIP1, ARPC1A, FBP1, LAMP2, KRT18, CNOT12, TUBB4B, CTNNB1, SCFD1, GNS, DEK, RPS3A, CRK, HMOX1, PRDX5, CHTOP, YWHAZ, KRT16, SYNCRIP, PSMB7, SEC22B, SORBS3, FARSB, PDLIM2, RPSA, ERLIN2, APEH, SWAP70, CCDC47, NHERF1, SEC23A, RPL18, RTRAF, H2AC20, PLCG2, LAMA4, HSPA5, EEF1D, LTA4H, MAN2B1, ELANE, ATL3, PKP3, RAB8A, SNRPA1, LMNB1, BANF1, CNN2, SH3GLB1, LRP1, DNAJC3, EIF6, TXN, SURF4, GGCT, CARHSP1, ACTR1A, RBP1, ITGA2, EIF4A3, NNMT, SLC4A1, UBR4, HNRNPK, KRT6A, GTF2I, GNG12, PCK2, CYBB, ACE, PNP, HMGCL, PFKL, UROD, CFB, MACROH2A1, PRKAR2A, CYCS, GART, IFITM3, BLVRB, KPNB1, S100A11, TOMM70, SH3GLB2, ARL1, GSPT1, CSTA, ASPH, ENO1, NUDC, PBXIP1, HLA-C, SHMT2, LRPAP1, RSL1D1, LXN, CLC, SEPHS1, NAGK, CPNE1, FKBP2, CLTB, ICAM1, EFTUD2, HADH, TINAGL1, NDUFB9, BCKDHA, PCNA, CP, MMP9, IARS2, RDX, HSP90AB1, MPST, NRBP1, SDHB, PCMT1, COPS4, PTBP1, RALY, OLA1, EPS15L1, YBX3, RAB8B, ECPAS, P4HA1, DYNC1I2, ANP32B, SF1, SQOR, ME1, TALDO1, SNRNP70, ATP5F1D, XPOT, UBA5, OAT, FH, PDLIM5, CUL2, PLTP, TRMT10C, SUPT16H, PEBP1, EIF3H, FGB, H1-2, CYRIB, APOB, RPS16, SBDS, DARS1, HUWE1, TOLLIP, ACTR3, CHD4, HNRNPDL, RPS11, HNRNPAB, PARVA, RAN, UNC45A, DBN1, MSN, ACSL1, STK4, GLB1, KRT1, EEF2, ACOT2, APOA4, YBX1, TRIM25, SNRPD1, TARS1, RPS4X, SLC1A5, OGN, DCTN2, PSMB4, MUC5AC, YWHAH, ARCN1, NIPSNAP3A, PFDN6, SOD2, RAB14, PPP1CA, PSMB6, DPYD, CAVIN1, HSPD1, PGLS, ADSL, TTR, LCP1, CUL3, SLC3A2, PRDX3, CBR1, ABHD10, SLFN5, LAMTOR5, APOA2, RPL18A, YWHAE, SERPINF1, COPS3, GSDMD, ANKFY1, COPS5, BTF3, SCAMP2, RNPEP, TMPO, FLNA, ITIH1, CAPG, DDX17, USP5, PDIA6, CDK5RAP3, PGM2, ANXA7, IVD, SNX5, PIGR, SAR1A, LASP1, HNRNPF, DSTN, TNS3, KRT9, UFM1, EIF3F, ACOT9, SEPTIN7, PTPN6, RBM8A, RAB1A, PTGES3, H2AX, TJP1, METAP2, LAMB1, NAA15, RAD23A, HNRNPH1, COPB2, RPL15, RAB35, DYNC1LI2, AMBP, WDR1, SLC2A1, COTL1, LGALS1, ESYT1, RPS25, PAK2, CUL1, BTF3L4, IDH3A, B2M, NASP, DDAH2, ANK1, GSTP1, HSPB6, COPA, SEPTIN6, DRG1, MIF, STXBP3, AIP, PYGL, TPPP3, PAFAH1B3, PUF60, BPGM, SLC25A3, HNRNPL, SH3GL1, VAPA, POLR2B, HK3, TPP2, TXNDC12, NME3, PPM1F, MYL6, AOC3, CFL1, FUS, TUBB, API5, SERPINA1, MAPK14, STT3A, RPL8, PPP1R7, ATP5F1B, ERO1A, COL18A1, GCN1, NUCB2, EMD, DCXR, EEF1G, DLST, APEX1, DNAJC8, PGAM5, DIAPH1, CD74, IMPDH2, FBLN2, PABPC4, CTSD, LIMA1, HNRNPUL1, ATP13A1, GNPDA1, RAB2A, HNRNPC, TWF1, TNS1, LMNB2, ARF4, RPS3, DDX3X, FLNB, FXR1, ZYX, PPL, DBT, CUL4B, EIF4H, PTPN1, CPOX, PRPSAP2, PLD3, SRRM2, ARFGAP2, LDHA, LRRFIP1, RAB5C, DNM2, RPL36, ATP1B1, GBP1, NAP1L1, HSPA1B, STAU1, STOM, HK1, DYSF, CAPRIN1, TMEM109, MTHFD1, TCEA1, RABGGTA, DYNLRB1, RPS8, IQGAP2, QDPR, TGFB1I1, EPPK1, MYH10, UGGT1, ECHS1, STAT5B, NUCLEOLIN, C1R, PSMD1, PSME2, RPS14, THY1, CDH13, ACIN1, MYO1B, EXOC2, RPA1, AFM, SPTAN1, VDAC3, VWA5A, GORASP2, SPAG9, MRI1, EIF4A1, KNG1, CLIC2, NIPSNAP2, SSR4, KARS1, PSMD13, RBM14, GGH, HNRNPU, DCPS, KRT2, TRA2B, VPS13C, XPO1, PSMD14, FKBP1A, LAP3, CNDP2, PPP2R2A, MNDA, PPT1, DDT, ANXA11, LRG1, NSUN2, IARS1, FERMT2, SEC31A, PDCD6, SRRT, MTAP, SFTPB, TLN1, SNX1, EGFR, SH3BGRL3, ARL6IP5, SAFB, ACAT1, YWHAG, EIF3E, ACAA2, NDUFA9, CS, APCS, PFKP, AP2B1, GLG1, RCC1, TUBB6, UGP2, RTCB, AP3B1, OSGEP, MCM3, HMGB2, ANXA3, PDHA1, KRT14, FLII, PGAM1, NES, DHRS4, PRPF31, GNA13, RPS6, DHX9, PSMD9, ZNF207, PLEC, HIBCH, STRAP, SF3B1, SNRNP200, HPX, NUDT5, EPHX1, PITRM1, ADK, LMAN1, DDOST, GBP2, EIF3I, PLPBP, FABP5, RPS18, BSG, PSMB9, ACTN1, RAB21, LCN2, RPL23A, AP1B1, BRIX1, TRIM28, NARS1, RALA, H4C1, KGD4, TPR, RUVBL2, FASN, ITGB2, RAB3D, HARS1, PABPC1, SNX2, PSMB3, UPF1, ATP5PO, AZU1, TCERG1, PPCS, MTREX, ALDH7A1, CTSZ, ACP2, SMARCA4, CTNND1, ATIC, CCT6A, PSMB8, ELMO1, SLC25A5, LMAN2, RBBP4, ATP6V1C1, HNRNPA3, DNAJB1, ECHDC1, EIF3B, TBCA, SEC63, SYK, PLIN3, HMGA1, RAVER1, EIF3M, ALDH2, PABPN1, TCOF1, SERPINH1, RANBP1, ANXA6, GNB2, ADH5, HMOX2, TAGLN, GET3, PSMD3, CYFIP1, PAICS, RFTN1, OXSR1, CAND1, NUDT21, AFG3L2, CPNE3, TOP1, PDIA3, CKB, RPS5, SAE1, VWA1, PSMD6, PTMA, FKBP10, DARS2, IPO5, LEMD2, TMEM33, UFL1, UBAP2L, NACA, HSP90AA1, RAI14, PRDX1, TAP1, SLC25A11, COMT, GOT2, NOP56, RPS17, SERPINA3, ANP32E, CMPK1, APOD, CANX, STAT1, FKBP5, DKC1, AGT, HEBP2, DDX1, RPL10, RPL10A, TIMM44, H1-5, EWSR1, CISD2, GDI1, ABRACL, ACAD9, RPS12, NPC2, SRP72, AKR1A1, C1QC, BCLAF1, EIF4G1, STX12, EEA1, AEBP1, GGT5, PPA1, NPLOC4, HEXB, NSFL1C, COLGALT1, SON, EMILIN1, ALYREF, CRKL, NAPRT, SKIC2, TNC, ADRM1, CDC37, MLEC, NSF, NCF2, SEPTIN9, PMM2, SEPTIN8, SSR1, SNX3, BACC1, AP1M1, GAA, IQGAP1, DNAJC13, LRBA, CRYZ, VAMP3, TPSAB1, EIF5B, PDLIM1, IST1, H3-7, F13A1, ARPC2, NAXD, RPS15, LRRC59, GCLM, MAGOHB, SNRPB, EIF4G2, MARCKS, RPS27A, WASF2, H1-0, PPP1CB, LSP1, DDB1, KTN1, TGM2, HNRNPA1, ATP2A2, PFAS, PSMB2, ACP1, SEC24C, VARS1, EIF5, ALDH1B1, HS1BP3, CSE1L, CDV3, GSTK1, SEPTIN10, SEC61A1, PRDX2, CAPZA1, GMPPA, AHNAK, NUMA1, TPM3, VPS35, YWHAB, PGD, HP1BP3, ACTN4, AIDA, FGA, FAHD1, RPS2, C3, SRSF10, SMU1, ORM2, ASL, GOT1, RDH11, MYO1G, CHMP4B, NDUFV1, DDX39B, TUBA4A, COL1A2, GNAI2, ALDH1L2, GCLC, MCCC1, HPCAL1, PRDX4, ARF6, POSTN, TOR1AIP1, PDIA5, UQCRC1, CSNK2A1, PGM3, OPA1, MACROH2A2, ECI1, PFN1, ARRB1, GPS1, GOLGA3, SPTB, PDCD4, UQCRC2, RANBP2, PRPS1, PDAP1, CLU, ARPC3, EIF3D, PSMA2, EHD4, APOL2, MT-CO2, PDCD6IP, EPB41, BUB3, KIF13B, CAVIN3, SUGT1, ACLY, SRI, AGPS, GPX1, NOMO1, TP53I3, PCBD1, VPS25, RAB25, ETFA, SELENBP1, GPNMB, STMN1, ATP6V1A, HSPB1, PTPRC, USP14, AKR7A2, PCBP1, WASHC5, UQCRB, TUBG1, VAT1, C5, TMED10, PTPN11, HNRNPA0, SACM1L, HACD3, GLUD1, RPL23, HTRA1, ATP6V0D1, CAVIN2, TBCB, PLS3, EVL, UBA2, TMEM43, ITIH4, LONP1, KHDRBS1, PRPF8, PRELP, SKP1, UBA7, GLUL, ALDOC, KRT5, CKAP4, CYC1, DCTN1, RPLP0, PARK7, SERPINB6, UBXN1, VDAC1, EML4, SYNGR2, A1BG, F2, CORO1A, BAX, ME2, CD109, FIS1, FKBP9, DUSP23, FMNL1, ALDOA, RPS7, S100A6, ALDH1A1, POR, CAT, PSIP1, PSMB1, GANAB, ARHGDIB, RECQL, ARHGDIA, MAPK1, BCAP31, NPM1, HDGF, EHD2, RUVBL1, CTBP1, RPL13A, APPL1, RHOA, RNH1, SEC11A, PSMD5, ETFB, PRRC1, DPY30, XRCC5, IFI35, ARHGEF2, BKGD, SSBP1, COL6A2, GC, HPRT1, DDRGK1, CAB39, RPS6KA1, DIABLO, ACO2, UCHL3, RAB27A, MYO1F, FBLN1, PRDX6, PTPA, RNPS1, ARHGEF1, DNAJA1, EIF2S3, C8A, RMDN3, COL6A6, APRT, HADHA, CDC42, GFPT1, GUK1, DNPEP, H3C15, NANS, DPYSL3, ECH1, CAMK2D, PON2, HBD, PDS5B, CAST, NDUFS1, CAMP, HNMT, MYH9, RPS21, BCAM, NIBAN2, PHB2, PSMC4, NDUFV2, LARS1, AKR1C1, RPA2, ELOC, RPS26, RPL35A, CNN1, RPL28, AIFM1, APMAP, GRHPR, EIF3C, PCCA, MYLK, PCCB, MDH2, NID1, LMNA, ITGB1, GLS, MYH14, SRSF2, CLIC4, SLC25A6, UFD1, DYNC1LI1, ISYNA1, CD44, PHB1, CPT2, ALOX5, TMED4, SRP14, HSPA4, TNPO1, TKT, CSRP2, MX1, ELOB, DAD1, USP7, TCP1, GLO1, GSTO1, DHX15, EFHD2, ILK, MYL9, CALM3, CDC5L, GNAQ, SAMHD1, S100A4, CCAR2, PRKAR1A, RTN4, RAP1B, AK2, ANP32A, HADHB, GLIPR2, PLOD1, SRSF6, NCLN
Column: 41467_2021_23855_MOESM5_ESM.xlsx-Sheet1-Gene
Caption: of 30 NSCLC cases (16 ADC and 14 SCC, Supplementary Table 1, Supplementary Data **2**)  Supplementary Data 2

Paper: PMC8196151
